Gene lists read by software from the paper's tables and supplementary files (Rummagene). Names were converted to human gene symbols, whatever the organism studied; row order is not kept.

Genes (391): DPYD, ADCY5, GRIP2, LATS2, RTL5, ZBED4, CFAP70, LRP2, ZAN, VPS18, PIGN, TLK2, CBS, CFTR, STK31, TRIM7, SPEG, TULP3, EEPD1, SMAD2, MAGI3, SDK1, APC2, SYNE1, STX5, MPDZ, CLU, NLGN2, NMT2, TSFM, TTC28, MYO9A, GAS2, FZR1, KCNQ5, DLD, NET1, CFLAR, KDM3B, NCOA6, PLPPR1, AHRR, RBM19, NAV2, DGKZ, MCM5, MCF2L, TLE3, GNAQ, LRIG1, MSH2, ACE, GPN1, MACF1, KLHL9, TACC3, SNX21, PCDH8, VDAC3, RYR1, OTOF, FUT9, TDRD9, SCRT1, EFR3B, CHST1, GRIK3, TANC2, TDRKH, MCM9, ZNF14, TAPT1, FYB1, NOL9, IPO7, PPARD, PTBP2, RREB1, LDHD, ITCH, REPS1, PPIP5K1, ABCB4, KCNT1, NR2C1, CBARP, BAG6, PTPRD, GLI3, TNIP2, NIPBL, CNNM4, SORT1, P4HB, PCLO, TTF2, IQCH, MEF2A, AAK1, SP3, EYA2, PSPC1, SPAG1, ZBED1, GCDH, RNF40, SIK1, ROCK1, SSH2, ACKR3, OBSCN, EME2, CPEB4, MED26, TLR3, SVIL, TPPP2, ANO8, ABI2, IFT80, ATG3, PPID, EPG5, CHID1, PLEC, RYR2, HMCN1, CHD8, CBX4, EXOC6, INTS11, ADGRL3, SUMF2, EEF2, RDH13, KDM5A, VPS39, BCR, FSTL1, BIRC6, PELI2, MXRA5, VWDE, JADE3, MORC2, ROBO2, GPR84, VSX2, HPSE, ACAP3, SSBP1, GPA33, NMT1, LRP1B, EMSY, COPB2, ANK2, UBE4B, FGF10, DCT, THOC1, HTRA1, USH1G, MTOR, PARP3, NFKBIA, DMRT3, IPO4, WDR53, CNOT9, TBATA, ANO6, NOS1, KIF11, TGFB3, SLC46A2, DNAH9, ANO9, MYH9, MCCC1, MMP28, GLI2, FAT1, RIC1, ARAP1, WDR3, ITPR3, ITIH2, CHST2, XIRP2, ATP7A, BMAL1, LAMB2, ZP4, MECOM, PSD2, TRPV4, LRBA, GFM1, CEP70, SRPK2, AFAP1, PDE2A, BRD2, MIER3, PXDN, ASH2L, DUS3L, UPF1, ACSS3, SRPX, OGA, TNNT2, NF1, SEA, DCX, FRAS1, ERC2, NFRKB, NINL, PDIA3, EPHB1, DZIP1, FUT8, TMCC2, CASR, MIEF1, CNGA4, MAMDC4, FYN, BCOR, CBX7, NOL12, PPP3CA, RAB34, MYOM1, ACACA, BNIP2, AIFM3, MED15, RYR3, PLCE1, SULF2, DYRK4, APOB, FLNC, ERBB3, TRAF2, ZEB2, DOT1L, JAM3, HEY1, PMS1, SYT1, RYK, CBX2, FAT4, OPTN, FRYL, GIGYF2, KCNB1, KDSR, FBXO40, EGFL6, CCNF, STK38, ID1, SMC5, ZBTB1, CNN1, SIN3B, LAYN, FYCO1, SPTBN1, KSR1, MERTK, FCGBP, TPR, ARL1, CNNM2, PHAX, MTPN, RECQL5, HRH3, ANAPC5, CDR2, DRD4, UGDH, MYH11, TRAK2, CSPG4, POLR2L, LRRK2, VAMP8, PDE4B, UPF2, HYDIN, N4BP2, KDM2A, ECEL1, ITPR1, SUPT16H, SLC24A4, INHBA, CSMD3, MYG1, KIF1A, UBR3, WDR6, LRRC3, ADARB2, DFFB, FSTL4, NBEA, TLN2, RTL1, FGD6, EGLN1, NOX5, SPAG9, SARM1, AKAP6, PPTC7, FEZ2, DSCAM, DR1, CUX2, MYH10, TENM3, CPT1C, TCF23, LAMA3, LAMB1, AGPS, CUX1, HDAC9, ANK1, NEFM, ZNRF3, POSTN, TYW1, HNRNPL, MSL1, FNIP1, TRIP12, ADGRV1, GPX2, CTR9, CCR9, TUT7, NUP62, PBRM1, PGBD5, USH2A, GRID2, TANC1, SMC4, IPO8, CD2BP2, NSD3, ZBED5, ST8SIA6, DHX30, PTCD1, DAPK1, TMF1, NR3C1, TGM2, MYLK3, SCN2A, ZW10, AMN1, ALG12, DPP6, CPNE7, NFAT5, FREM1, KCNH8, CXXC4, HLF, CPAP, APEX1, CNTD1, WDR90, ROBO3, MTMR6, BTAF1, CKAP5, GPER1, PMS2, PEG10
Column: eva0007-0355-sd3.xlsx-wak_STACKS_annotations-Unnamed_3
Caption: BLAST results for all 10 944 loci

Paper: PMC3962296
